Paper: PMC12185979
Gene lists read by software from the paper's tables and supplementary files (Rummagene). Names were converted to human gene symbols, whatever the organism studied; row order is not kept.

Column: GLIA-73-1746-s004.xlsx-Fig_4-All_other_data_in_Supplemental_Data_3
Genes (45): A2M, ADAM8, ALOX5, C1QA, C1QB, C1QC, C3AR1, C4B, CASP8, CCL3, CD14, CD53, CD68, CLEC4D, CLEC7A, COLEC10, CRH, CTSS, CYBA, FCER1G, FCGR1A, FCGR2B, HCK, HVCN1, IL10RA, ITGAM, ITGAX, ITGB2, LAT2, LY86, NCF1, NCF2, NCKAP1L, NMS, P2RY6, PTPN6, PYCARD, RAC2, TIMP1, TLR2, TLR7, TNFRSF1B, TREM2, TYROBP, VAV1

Column: GLIA-73-1746-s006.xlsx-Occurrences-SCI_vs_Uninjured_Tmem119-Ikkb
Genes (48): A2M, ADAM8, AGT, C1QA, C1QB, C1QC, C3AR1, CCL3, CD14, CD53, CD68, CD84, CLEC4D, CLEC7A, COL2A1, COLEC10, CRH, CTSS, ELN, FCER1G, FCGR2B, HCAR2, HMOX1, HTR2B, HVCN1, IL12RB1, IRF8, ITGAD, ITGB2, LAG3, LAT2, LEF1, LEPR, LY86, MATN3, NMS, P2RY6, SAMSN1, SLA, SOCS3, TIMP1, TLR2, TLR7, TREM2, TYROBP, UTS2, UTS2B, VIPR2

Column: GLIA-73-1746-s006.xlsx-Occurrences-SCI_vs_Uninjured_Tmem119-Ikkb-_-
Genes (109): A2M, ADAM8, ALOX5, ALOX5AP, APOE, ARHGAP45, ARPC1B, BIN2, BLNK, BST2, C1QA, C1QB, C1QC, C3AR1, C4B, CAPG, CASP8, CCL3, CD14, CD180, CD22, CD37, CD48, CD52, CD53, CD68, CD72, CD84, CD86, CLEC7A, COLEC10, CSF1R, CSF2RB, CSF3R, CTSD, CTSE, CTSS, CTSZ, CX3CR1, CXCL10, CYBA, DOCK2, ELN, FBXO40, FCER1G, FCGR1A, FCGR2B, FGF2, FGR, FYB1, GADD45G, GP1BB, GRN, H3C15, HCK, HCLS1, HEXB, HK3, HLX, HMOX1, HPGD, HVCN1, IFI30, IGSF6, IL10RA, IL36R, IRF5, IRF8, ITGAM, ITGAX, ITGB2, LAG3, LAT2, LCP2, LEPR, LY86, MRC1, MSR1, NCF1, NCF2, NCKAP1L, NFAM1, PIK3AP1, PLAUR, PLD4, PLEK, PON3, PPP1R18, PTPN6, PTPRC, PYCARD, RAC2, RGS1, SAMSN1, SLA, SLC11A1, SOCS3, SPI1, TGFB1, TIMP1, TLR1, TLR2, TNFRSF13B, TNFRSF1B, TREM2, TUBA1C, TYROBP, UNC93B1, VAV1
